Gene lists read by software from the paper's tables and supplementary files (Rummagene). Names were converted to human gene symbols, whatever the organism studied; row order is not kept.

Genes (15): P2RY14 P2RX3 P2RX7 P2RX5 P2RY12 P2RY11 P2RX2 P2RY1 P2RY2 P2RY4 P2RX4 P2RX1 P2RY13 P2RY6 P2RX6
Column: v1.xml-Table_2-Receptor_subtypes_involved_in_the_action_of_extracellular_purines_and_pyrimidines

Genes (19): ADORA3 P2RX3 P2RY2 P2RX5 P2RY6 P2RX2 ADORA1 ADORA2B P2RX4 P2RY1 P2RX7 P2RY12 P2RY11 P2RY14 P2RY4 ADORA2A P2RX1 P2RY13 P2RX6
Column: v1.xml-Table_2-Unnamed_1

Paper: PMC11408117
